Paper: PMC4067418
Gene lists read by software from the paper's tables and supplementary files (Rummagene). Names were converted to human gene symbols, whatever the organism studied; row order is not kept.

Column: pone.0100924.s010.xls-trans_eQTLs-Unnamed_9
Caption: 1. The complete list of the cis-eQTLs with annotation and statistics is provided in **File S1**  Annotations and statistics of cis -eQTLs and trans -eQTLs. (XLS)  Click here for additional data file
Genes (61): ADRA1A AGO1 ARTN BTN3A2 CALD1 CDCA7 CELF1 CGREF1 CHRM4 DDX6 DUSP22 FSD1 GADD45GIP1 GFRA1 GOLGA2 GYPA H2BC18 HBG1 HLA-DPB1 HLA-DQB1 HLA-DRB5 HLA-F IGFBP2 ITGA7 KRTAP19-2 LCN15 LRRD1 MAB21L2 MC1R MICB MIOX MUC4 NELL1 NEURL1 NRSN2 NUTM2G PDPR PLEKHG6 PLPPR4 PPIH PRSS36 RBPMS2 RHBDL1 RIIAD1 SENP1 SFTPC SLC35E1 SOX13 SULT4A1 TAL2 TEKT2 TFEB TIPRL TNKS TRIM37 UQCC1 VKORC1L1 ZFP3 ZNF574 ZNF584 ZNF585A

Column: pone.0100924.s009.xlsx-westraTrans_replicated-Target_gene_information
Caption: were significant at P<5.1E-05, which corresponds to Bonferroni-corrected P = 0.05 for 978 tests (**Table S3**)  Replicated trans -eQTLs identified by Westra et al . [20].(XLSX)  Click here for additional data file
Genes (5): AKAP19 AQP10 CALD1 MMRN1 THBS1

Column: pone.0100924.pdf-6-GWAS
Genes (15): CCR6 CD244 CEP43 ESRRA FADS1 IKZF3 IRGM ITLN1 ORMDL3 PLCL1 PRDX5 RNASET2 RTEL1 SLC2A4RG ZPBP2

Column: pone.0100924.pdf-6-eQTL
Genes (8): CCDC88B FADS2 GSDMB IRGM ITLN1 PLCL1 RNASET2 ZGPAT

Column: pone.0100924.s011.xlsx-Case_1-3-Unnamed_2
Caption: not classified into Case 4. In all GWAS records, we identified 13 Case-4 records (**File S2**)  Results of our application of eQTL map to GWAS records. Sheet “Case1–3” shows records classified into Case 1, 2, or 3; sheet “Case 4” shows records classified into Case 4; sheet “Excluded” shows excluded records because GWAS SNP and eQTL are not likely to colocalize.(XLSX)  Click here for additional data file
Genes (349): ABCB9 ABHD12 ABHD16A ABHD16B ABO ACTA2 ACVR2A ADAM15 ADAR AGAP4 AGER AGTRAP AHI1 ALOX5 AMPD2 ANAPC13 ANGPTL3 ANXA3 ARAP1 ARFRP1 AS3MT ATAD2B ATP5MC1 ATXN2L ATXN3 BAK1 BARD1 BAZ2A BET1L BLK BRD1 BTBD1 BTN1A1 C1QTNF6 CABIN1 CACNB4 CALM3 CAST CASTOR1 CCR6 CD244 CD83 CDC123 CDC42BPG CDH1 CDH20 CDK2 CELF1 CENPU CEP43 CEP63 CHRNA3 CHRNA5 CILP2 CIMAP1A CISD1 CKS1B CLCN6 CLIC4 CLN3 CLTCL1 CNNM2 CNOT1 COL11A2 CPAMD8 CPSF2 CRYZ CS CSGALNACT2 CST3 CST9 CST9L CTC1 CYP17A1 CYP27B1 CYS1 DCAF12 DCBLD1 DCST1 DCST2 DGKA DHX38 DKKL1 DLD DNAJC5 DOCK7 DPM3 EEF1A2 EFNA1 EFNA3 EFNA4 EIF3C ERAP1 ERBB3 ESRRA ETFDH F5 FADS1 FADS2 FADS3 FAM13A FAM167A FAS FBLIM1 FBLN5 FBXO31 FBXW8 FCRL3 FDFT1 FEN1 FGFBP2 FLAD1 FNDC11 FNDC4 FNTB FXR2 FZD1 GAK GATAD2A GBA1 GDF5 GGT5 GINS1 GIP GMEB2 GMIP GNAI3 GNAS GNAT2 GPLD1 GRHL1 GSC2 GSDMB HAPLN4 HELZ2 HGS HJV HLA-A HLA-B HLA-C HLA-DOA HLA-DPA1 HLA-DPB1 HLA-DQA1 HLA-DQB1 HLA-DRB1 HLA-G HOXA10 HP HPR HRK HSD17B8 ICAM1 IFNLR1 IFT88 IKZF3 IKZF4 IL27 IL33R IPMK IREB2 IRGM ITGAM ITIH3 ITIH4 ITLN1 IVD KATNAL2 KCNN3 KIF1B KLF11 KLHL29 LAMB1 LDAH LDLRAP1 LENEP LIME1 LIPA LNX2 LPAR2 LRRC8B MACO1 MAP1LC3B MAP4K2 MAU2 MAX MCM3AP MCM8 MDM4 MEN1 METTL1 MICA MICB MMAB MMEL1 MSMB MTCH2 MTF1 MTHFR MTX1 MUC1 MVK MYRF NCAN NDRG4 NDUFA13 NDUFS3 NFYC NOD2 NPLOC4 NPPA NPPB NR1H3 NRXN2 NSF NT5C2 NUCKS1 NUP205 NUPR1 OLIG3 ORC4 ORMDL3 PA2G4 PAG1 PBX4 PBXIP1 PC PDE2A PITPNM2 PLCH2 PLCL1 PLTP PM20D1 PMEL PMVK PNMT POLR1H PPDPF PPT2 PRDX5 PRPF6 PRRC2A PRXL2B PSG1 PSMC3 PTGES3 PTK6 PYGB PYGM PYGO2 RAB29 RAB3IL1 RAB5B RASGEF1A RASGRP2 RET RFT1 RIC8A RING1 RNASET2 RNF213 RNF39 RNPEP ROS1 RPS26 RPS6KA4 RRM2 RTEL1 RTF1 RXRB S100P SAMD10 SDAD1 SDC4 SELP SENP3 SF1 SGF29 SHC1 SIRT3 SLC12A1 SLC12A2 SLC12A7 SLC22A4 SLC22A5 SLC25A1 SLC26A3 SLC29A3 SLC2A4RG SLC39A6 SLC41A1 SLC45A3 SLC50A1 SMOX SNF8 SOD2 SRMS STAM2 STARD3 STAT2 STIM2 STK36 STMN3 SUGP1 SULT1A1 SULT1A2 SUOX SUSD2 TAF1B TANK TM6SF2 TMED10 TMEM258 TMEM45B TMEM50A TNFAIP3 TNFRSF14 TNFRSF6B TPD52L2 TPM1 TRHR TRIP11 TSSK6 TTLL4 TYW3 UBE2Z UBXN2A UCKL1 UCN3 UIMC1 ULK3 ULK4 UQCC1 USP44 WASHC2C WNT4 WWC2 YJEFN3 ZBTB40 ZBTB46 ZBTB7B ZCCHC14 ZFAND4 ZFP90 ZGPAT ZNF142 ZNF512B ZNF544 ZPBP2

Column: pone.0100924.s011.xlsx-Case_1-3-Unnamed_3
Genes (170): ABO AGER AHI1 AKR1C1 ALDH5A1 ARAP1 ARL17B ARL6IP4 ARLN BAK1 BARD1 BET1L C15orf40 C1QTNF6 CACNB4 CAMK1D CCDC137 CCDC157 CCDC167 CCDC88B CD83 CDC42 CENPU CEP170B CEP250 CEP63 CISD1 CLCN6 CLDN24 CLEC2D CLIC4 CLTCL1 CNPY2 CPAMD8 CRYZ CSGALNACT2 CST3 CTC1 CYP27A1 DCBLD1 DLD DOCK7 EEF1AKMT3 ELL ELP2 ERAP1 ETFDH F5 FADS1 FADS2 FAM13A FAM167A FAM174A FAS FCRL3 FDFT1 FGFBP2 FIG4 FLCN FZD1 GATAD2A GGT5 GLYCTK GNAI3 GNAS GRHL1 GSDMB HERC2 HLA-A HLA-DPA1 HLA-DPB1 HLA-DQB1 HLA-F HMGN4 HP HRK ICAM4 IDUA IFNLR1 IFT88 IL18R1 INPP5B IREB2 IRGM ITGAX ITIH4 ITLN1 IVD KIF1B KRTCAP3 LDAH LIPA LRFN4 LRRC8B MACO1 MAX MBD5 MCM8 MICB MLH3 MMAB MMP1 MPRIP MTHFR MYEF2 NAAA NACA NCOA4 NFYC NOD2 NR1H3 NT5C2 NUCKS1 PAG1 PBXIP1 PGAP3 PIAS2 PLCL1 PLTP POLR1D PRELID1 PRRC2A PTGIR PTPRN2 PYGB RFT1 RNASET2 RNF213 RNPEP RPS26 S100P SETD6 SF1 SLC12A2 SLC12A7 SLC25A34 SLC29A3 SLC6A16 SMOX STIM2 STMP1 SYS1 TANK TDRD9 THBS3 TLE4 TMA7 TMEM45B TNFSF13 TPM1 TREX1 TRIP11 TUFM UBAP2 UBE2Z UBXN2A UIMC1 ULK3 ULK4 UQCC1 USP44 YBEY ZBED4 ZCCHC14 ZFAND4 ZFP90 ZGPAT ZMYND10 ZNF544 ZSCAN9

Column: pone.0100924.s011.xlsx-Case_4-Suggested_Genes
Genes (5): ARHGEF3 HBS1L HLA-A HLA-C MYB

Column: pone.0100924.s011.xlsx-Excluded-GeneSymbol
Genes (9): HLA-DOB HLA-DQA1 IRGM RPS14 RPS26 SIDT2 SLC18B1 TRIM37 ZFP90
